Source: Rummagene, which extracts columns of genes from supplementary tables. Genes are given as human symbols even where the study used another organism, and not in the table's order.

Genes (50): ALDH1A1, ALDH1A3, BTN3A2, BTN3A3, C1QB, CAPN11, CASP14, CD86, CHI3L1, CHRNB4, CHRNG, CILP2, CMPK2, COMP, DCST1, DDX60, DKKL1, DLX2, EPSTI1, FAM217A, FANCD2OS, FCRLB, FLG2, FMO1, FNDC1, GBP1, GDNF, HERC5, ID2, IFI44, IFI44L, IFI6, IFIT1, IFIT2, IFIT3, IGDCC3, ISG15, LHX9, LRRC8E, MX1, N4BP2L1, OAS1, OAS3, OASL, ODAD1, RUMY1, SAMD9L, TULP1, UCN2, YBX2
Column: 41591_2023_2304_MOESM12_ESM.xlsx-5c-Unnamed_0

Genes (49): ADAMTS9, AEN, AKNAD1, ALDH2, ANXA2R, AQP1, ASS1, C1QTNF1, CBLN2, CBX6, CEBPG, COL6A5, CRX, CXCL12, CYP1B1, DNAH8, DSCAM, ELAVL2, ETS2, EXD1, FAM107A, FAM221B, FBXO24, FBXW10, FZD8, G0S2, GADD45B, GRM4, GRM5, HHIPL2, IL23R, ITM2A, MAOA, MOG, NANOGNB, OR7D2, PCDHGA8, PCDHGA9, PRDX1, PSG2, PSG8, RTBDN, S1PR1, SALL4, SH3BGRL2, SHB, SPATA31C1, SV2C, TEX15
Column: 41591_2023_2304_MOESM12_ESM.xlsx-5c-Cardio_mets_vs

Genes (49): ABCB5, ADAMTS20, AMH, APC2, BRSK2, C1QL1, CDKL4, CHRM5, CHRNG, CLEC18A, CNTN6, COL22A1, DNASE1L2, DRD4, FAM53A, GGN, GRIA4, HRNR, HUS1B, KLHL35, KREMEN2, LHCGR, LIN28B, LRRC45, MNX1, MORC1, MPV17L2, NLRP4, NRG3, OLIG2, OR6C3, PCDH15, PCSK2, PCSK4, PCSK5, PRAME, PSG11, RGPD3, RTN4RL1, SAMD13, SEMA3E, SIGIRR, SLC18A1, SLC9A3, UCP3, ZAN, ZNF727, ZNF730, ZNF99
Column: 41591_2023_2304_MOESM12_ESM.xlsx-5c-Liver_mets_vs

Genes (44): ACCSL, ADAMTS20, ANKRD23, ATOX1, AURKB, BRME1, CACNA1S, CCDC73, CDC45, CHRNG, CNNM1, COL23A1, CPN1, CR1L, DOK6, GABRB2, GABRP, KIAA1549L, LDB2, LGR6, LOXHD1, LRP1B, LRRC9, MYBPC2, OCA2, OTOF, OTOG, OTOGL, PAEP, PBK, PCDH15, PCDHB7, PCSK5, PRKAA2, PSG11, RNF17, SBSN, SH2D5, SPATA31F1, TERT, TUBB3, UCN2, WDR87, ZNF99
Column: 41591_2023_2304_MOESM12_ESM.xlsx-5c-Lung_mets_vs

Genes (46): ABLIM2, ADAM29, AFF1, ALPK3, ANKRD9, AP5B1, ARL2, BEND7, C8B, CAMK2A, CCDC69, CCL20, CD1A, CFAP107, CFLAR, CLVS1, CPEB2, CRB3, CTAGE1, CYB561D1, CYP2A13, DES, DRD1, DSG1, ELF5, EPM2A, EZR, FAM219A, FBXO32, FEZF2, FNDC5, FOXN3, FOXO3, GC, HOATZ, IGFL2, MAGEB10, MS4A10, NALF1, NPFFR2, PCDHGA7, SLITRK3, TM4SF20, TPPP, TRIML2, ZNF729
Column: 41591_2023_2304_MOESM12_ESM.xlsx-5c-ST_mets_vs

Genes (50): ABCA5, ABCG4, ALDH3A1, ASF1A, B2M, B3GALT5, C12orf42, CD164, CELF2, CHAC2, CLCNKA, CLEC2D, COL11A2, CPSF6, DDC, DLX5, DNAH8, DPP6, DSCAM, FZD9, GAL3ST1, GALNTL6, GLI2, IRX4, ITGA6, KCNJ13, KRT9, LCOR, LRP2, LTV1, LY6H, MRPS6, MYLK2, NR1D2, NRXN2, NUS1, PRSS3, PRSS56, PRUNE2, REN, SESN3, STXBP5, TAF9B, TAS2R14, TAS2R20, TAS2R31, TBX1, TCF23, ZNF443, ZNF518B
Column: 41591_2023_2304_MOESM12_ESM.xlsx-5c-Spleen_mets_vs

Genes (569): ABL1, ACSL3, ACTB, ACTG1, ACVR1B, AFF3, AGO1, AGO2, AKT3, APH1A, APOBEC3B, AR, ARFRP1, ARHGAP26, ARID1A, ARID2, ARID3C, ARID4B, ARNT, ASPSCR1, ASXL1, ATF1, ATIC, ATP1A1, ATP6AP1, ATRX, ATXN7, AURKA, AXIN2, BABAM1, BAP1, BARD1, BCL10, BCL2, BCL2L1, BCL3, BCL6, BCL7A, BCL9, BCOR, BCORL1, BCR, BLM, BRAF, BRCA1, BRCA2, BRD4, BRIP1, BTG1, BTG2, BTK, CACNA1D, CANT1, CARD11, CCNB3, CCND2, CCND3, CCNE1, CCT6B, CD22, CD274, CD28, CD36, CD58, CD74, CD79B, CDC42, CDC50A, CDC73, CDH1, CDK12, CDK4, CDK6, CDK8, CDKN1A, CDKN1B, CDKN2A, CDKN2C, CDX2, CEBPA, CHCHD7, CHD2, CHD4, CHIC2, CIITA, CKS1B, CLIP1, CLTC, CLTCL1, CNBP, CNTRL, COL1A1, COL2A1, CRBN, CREB3L2, CRKL, CRTC1, CRTC3, CSDE1, CSF1, CSF1R, CSF3R, CTLA4, CTNNB1, CUL3, CUL4A, CUX1, DAXX, DDIT3, DDR1, DDR2, DDX5, DEK, DIS3, DKK2, DNMT3B, DROSHA, DUSP22, DUSP4, E2F3, EIF3E, EIF4A2, EIF4E, ELF3, ELF4, ELK4, ELL, ELN, EP300, EPAS1, EPCAM, EPHA3, EPHA5, EPHA7, EPHB4, EPOR, EPS15, ERBB2, ERBB3, ERBB4, ERC1, ERCC3, ERCC4, ERCC5, ERG, ETNK1, ETV1, ETV4, ETV5, ETV6, EWSR1, EXT1, EZH1, EZH2, FAF1, FANCD2, FANCE, FANCG, FAT1, FAT4, FBXO11, FBXW7, FCGR2B, FCRL4, FES, FEV, FGF14, FGF23, FGF3, FGF4, FGF6, FGFR1, FGFR3, FGFR4, FH, FHIT, FIP1L1, FLT1, FLT3, FLT4, FOXL2, FOXO4, FOXP1, FRS2, FUBP1, FURIN, FUS, GAB1, GAB2, GADD45B, GATA2, GLI1, GNA12, GNA13, GNAS, GPC3, GRIN2A, GRM3, GTF2I, GTSE1, HDAC1, HDAC7, HEY1, HGF, HIP1, HIRA, HLA-A, HLA-B, HLA-C, HLF, HMGA1, HNF1A, HNRNPA2B1, HOXA11, HOXA13, HOXA3, HOXA9, HOXB13, HOXC11, HOXC13, HSD3B1, HSP90AB1, ICOSLG, ID3, IDH2, IGF1R, IKBKE, IKZF1, IKZF2, IKZF3, IL10, IL2, IL7R, INHA, INHBA, INPPL1, INSR, IRF2, IRF4, IRS1, IRS2, IRS4, JAK3, JARID2, JAZF1, JUN, KDM2B, KDM5A, KDR, KDSR, KEL, KIT, KLF2, KLF3, KLF5, KLHL6, KMT2B, KMT2C, KMT2D, KRAS, LASP1, LCK, LEF1, LIFR, LMNA, LRIG3, LRP6, LRRK2, LTB, LYN, LZTR1, MAD2L2, MAFB, MAGED1, MALT1, MAP2K1, MAP2K2, MAP3K13, MAP3K14, MAP3K6, MAP3K7, MAPK1, MAPK3, MAPKAP1, MBD6, MCL1, MDC1, MDM2, MDM4, MED12, MEF2B, MEF2D, MET, MGAM, MITF, MKNK1, MLH1, MLLT11, MLLT3, MLLT6, MN1, MNX1, MOB3B, MPEG1, MPL, MSH2, MSH6, MSI1, MSI2, MSN, MST1, MST1R, MTAP, MTCP1, MTOR, MUC1, MUTYH, MYC, MYD88, MYH11, MYH9, MYO18A, NAB2, NACA, NADK, NBN, NCOA1, NCOA2, NCOA3, NCOR2, NCSTN, NDRG1, NEGR1, NF1, NFATC2, NFE2, NFIB, NFKBIE, NOD1, NONO, NOTCH2, NOTCH3, NOTCH4, NPM1, NRAS, NTRK1, NTRK3, NUF2, NUMA1, PAG1, PAK1, PAK3, PARP1, PARP3, PATZ1, PAX3, PAX5, PAX7, PAX8, PBRM1, PBX1, PC, PCLO, PCM1, PDE4DIP, PDGFB, PDGFRB, PDS5B, PGBD5, PHF1, PHOX2B, PICALM, PIGA, PIK3C2B, PIK3C2G, PIK3CG, PIK3R2, PIK3R3, PIM1, PLAG1, PLCG1, PLCG2, PMAIP1, PMS2, PNRC1, POLG, POT1, POU5F1, PPARG, PPFIBP1, PPM1D, PPP2R2A, PPP4R2, PPP6C, PRCC, PRDM14, PREX2, PRKCI, PRKDC, PRRX1, PRSS1, PRSS8, PTK6, PTK7, PTPN1, PTPN11, PTPN13, PTPN6, PTPRB, PTPRC, PTPRD, PTPRK, PTPRO, PTPRT, RAB35, RABEP1, RAC1, RAC2, RAD21, RAD51B, RAD51D, RAD52, RAD54L, RAF1, RANBP2, RAP1GDS1, RARA, RB1, RBM15, RECQL, RECQL4, RELN, REST, RHEB, RHOA, RHOH, RICTOR, RIT1, RMI2, RNF213, RNF43, ROBO1, RPL10, RPL22, RPL5, RPN1, RPS6KA4, RPS6KB2, RPTOR, RRAGC, RSPO3, RTEL1, RUNX1, RUNX1T1, RUNX2, RYBP, SALL4, SAMHD1, SBDS, SDC4, SDHAF2, SDHB, SDHC, SERPINB3, SERPINB4, SESN2, SESN3, SET, SETBP1, SETD1A, SETD1B, SETD2, SETD4, SETD5, SETD7, SETDB1, SETDB2, SFPQ, SFRP4, SH2D1A, SH3GL1, SHQ1, SLC1A2, SLC34A2, SLC45A3, SLFN11, SMAD3, SMARCB1, SMARCD1, SMARCE1, SMG1, SMO, SMYD3, SND1, SNX29, SOCS1, SOCS3, SOX10, SOX17, SOX2, SOX9, SPOP, SPRTN, SRC, SRSF2, SRSF3, SS18L1, STAG2, STAT2, STAT3, STAT5A, STAT5B, STAT6, STIL, STK40, SUZ12, TAF1, TAF15, TAL1, TAP1, TAP2, TBX3, TCEA1, TEC, TERT, TET2, TFEB, TFRC, TLE3, TMPRSS2, TNFRSF11A, TNFRSF17, TOP1, TP63, TPM3, TPM4, TPR, TRAF5, TRIM24, TRIM27, TRIM33, TRIP13, TRRAP, TSHR, U2AF1, U2AF2, UBR5, UPF1, VAV1, VEGFA, VHL, VTCN1, WHR1, WIF1, WWP1, WWTR1, XBP1, XIAP, XPC, XRCC2, YAP1, YES1, YY1AP1, ZBTB20, ZMYM3, ZNF217, ZNF384, ZNF703, ZNF750
Column: 41591_2023_2304_MOESM3_ESM.xlsx-1b-Significantly_amplified_genes; 41591_2023_2304_MOESM9_ESM.xlsx-2c-Amplification

Genes (12): BRAF, CREB3L2, EZH2, KEL, KMT2C, MGAM, MNX1, RELN, RHEB, SMO, TRIM24, XRCC2
Column: 41591_2023_2304_MOESM3_ESM.xlsx-1b-Unnamed_2

Genes (132): ARHGEF12, ARID1B, ARID3C, ATG5, ATM, BABAM1, BACH2, BCL2, BCL9L, BIRC3, BRCA1, BRD4, CBL, CCT6B, CD274, CDC50A, CDK12, CDKN2A, CHEK1, CRTC1, CUL4A, CYP17A1, CYSLTR2, DAXX, DDX10, DDX6, DIS3, ECT2L, ELL, ELP2, EPHA7, EPOR, ERBB2, ERCC5, ESR1, ETS1, ETV4, EZH1, EZR, FANCG, FGF14, FLI1, FOXO3, FYN, GOPC, HLA-A, IFNGR1, IKZF3, IRS2, JAK2, JAK3, KCNJ5, KDM4C, KDSR, KIF5B, KLF2, KLF5, KLF6, KMT2A, LASP1, LATS1, LCP1, LYL1, MALT1, MAP3K14, MAP3K7, MEF2B, MLLT10, MLLT3, MLLT6, MOB3B, MTAP, MYB, MYO18A, NF1, NFIB, NFKB2, NOTCH3, NT5C2, PAFAH1B2, PAX5, PCSK7, PDCD11, PDCD1LG2, PGR, PIK3R2, PMAIP1, PNRC1, POU2AF1, PRDM1, PRKAR1A, PSIP1, PTPRD, PTPRK, QKI, RAD51D, RARA, RB1, ROBO1, ROS1, RSPO3, SDHD, SERP2, SERPINB3, SERPINB4, SESN1, SETBP1, SETDB2, SGK1, SHOC2, SLFN11, SMARCA2, SMARCE1, SMC3, STAT3, STAT5A, STAT5B, SUFU, SUZ12, TAF15, TCF12, TCF7L2, TLL2, TLX1, TNFAIP3, TNFRSF11A, TPM4, UPF1, YAP1, YES1, ZBTB16, ZNF24
Column: 41591_2023_2304_MOESM3_ESM.xlsx-1b-Significantly_deleted_genes; 41591_2023_2304_MOESM9_ESM.xlsx-2c-Deletion

Genes (6): CD24, DAZ1, DAZ3, HDAC6, MKRN3, TSPY3
Column: 41591_2023_2304_MOESM3_ESM.xlsx-1b-Unnamed_8

Genes (22): ARID1B, BTG1, ECT2L, ERG, ESR1, EZR, GOPC, IFNGR1, KIF5B, KLF6, LARP4B, LATS1, MLLT10, MYB, PTPRK, QKI, ROS1, RSPO3, RUNX1, SETD4, SGK1, TNFAIP3
Column: 41591_2023_2304_MOESM3_ESM.xlsx-1b-Unnamed_9

Genes (23): ATP6AP2, ATP6V1H, B2M, BFAR, BRAF, CDKN2A, CHD2, COPS7A, CXXC5, DNAJC11, DUSP22, GK5, MYO9B, NRAS, PLRG1, PRSS27, PTPRC, RAC1, SPG21, TMC4, TP53, UBE2K, UBE2L6
Column: 41591_2023_2304_MOESM3_ESM.xlsx-1c-Unnamed_0

Genes (36): APOBEC3B, ARID2, BRAF, CARD11, CLTCL1, CREB3L2, EP300, EZH2, FGFR3, GNA12, HIRA, HNRNPA2B1, HOXA11, HOXA13, HOXA9, JAZF1, KDM2B, KEL, KMT2C, LRRK2, MGAM, MNX1, NOD1, PATZ1, PDGFB, PDS5B, PGBD5, PRKDC, RAD51B, RELN, RHEB, SETD1B, SMO, TERT, TRIM24, XRCC2
Column: 41591_2023_2304_MOESM3_ESM.xlsx-1d-Gene

Genes (26): ARID1B, ATM, BRCA1, CD274, CDKN2A, ECT2L, ESR1, EZR, GOPC, IFNGR1, JAK2, KDM4C, KIF5B, KLF6, LATS1, MLLT10, MTAP, MYB, PDCD1LG2, PTPRK, QKI, ROS1, RSPO3, SGK1, TCF12, TNFAIP3
Column: 41591_2023_2304_MOESM3_ESM.xlsx-1e-Gene

Genes (8): BRAF, CREB3L2, KEL, MGAM, RAD51B, RELN, SETD1B, TERT
Column: 41591_2023_2304_MOESM3_ESM.xlsx-1f-Gene

Genes (15): ANGPT2, AVP, C4A, CCL8, EDA, EPO, GH1, IFNA16, IFNA2, IFNK, IFNW1, IL7, INSL3, RARRES2, RETN
Column: 41591_2023_2304_MOESM7_ESM.xlsx-5b-Unnamed_5

Genes (16): ACKR2, ACKR4, AVPR1A, AVPR2, C3AR1, CAP1, CCR1, CMKLR1, CR2, EDA2R, EPOR, GHR, PRLR, RXFP1, RXFP2, TLR4
Column: 41591_2023_2304_MOESM7_ESM.xlsx-5b-Unnamed_6

Genes (21): AMZ2, ARSG, BPTF, C17orf58, CCDC169, CCDC169-SOHLH2, DCLK1, FRY, KL, KPNA2, MAB21L1, N4BP2L1, N4BP2L2, NBEA, NOL11, PDS5B, RFC3, SLC16A6, SOHLH2, STARD13, ZAR1L
Column: 41591_2023_2304_MOESM2_ESM.xlsx-Supplementary_Table_8-Unnamed_1
Caption: From **1**  Supplementary Table 1. Clinical information and tissue collection. Table 2. WES data quality, characteristics and availability of sample-matched WGS and/or RNA-seq. Table 3. WGS data quality, characteristics and availability of sample-matched WES and/or RNA-seq. Table 4. RNA-seq data quality and availability of sample-matched WES and/or WGS. Table 5. Clinical information for patient-matched tumors biopsied pre-treatment and at disease progression. Table 6. Clinical information and driver mutations for PDX models. Table 7. TMB of BRAFMUT and NRASMUT melanoma from published cutaneous melanoma studies. Table 8. Significantly amplified and deleted regions and genes in the RAM tumor cohort analyzed by GISTIC2.0. Table 9. Significantly amplified and deleted genes in RAM versus TCGA–SKCM (BRAF and NRAS mutated) cohorts: results of two-sided Fisher’s exact test. P values adjusted by FDR. Table 10. SMGs in the RAM cohort identified by MutSig2CV without multiple testing. Table 11. Recurrent somatic translocations. Table 12. Recurrent somatic structure variation-associated genes. Table 13. Mutational status of genes associated with cross-therapy resistance among RAM cases. Table 14. Summary of WES library preparation kits. Table 15. Summary of RNA-seq library preparation kits. Table 16. CNAs of the BRAF and NRAS mutant TCGA–SKCM cohorts (downloaded from cBioProtal)

Genes (40): ANKRD16, ATP5F1C, CDKN2A, CDKN2B, CELF2, DMRTA1, ELAVL2, FBH1, GATA3, GDI2, HACD4, IFNA1, IFNA10, IFNA13, IFNA14, IFNA16, IFNA17, IFNA2, IFNA21, IFNA4, IFNA5, IFNA6, IFNA7, IFNA8, IFNB1, IFNE, IFNW1, IL15RA, IL2RA, ITIH2, ITIH5, KIN, KLHL9, MTAP, PFKFB3, PRKCQ, RBM17, SFMBT2, TAF3, TASOR2
Column: 41591_2023_2304_MOESM2_ESM.xlsx-Supplementary_Table_8-Unnamed_2

Genes (19): AMZ1, BRAT1, CARD11, CHST12, EIF3B, ELFN1, GNA12, INTS1, IQCE, LFNG, MAD1L1, MAFK, MICALL2, MRM2, NUDT1, PSMG3, SNX8, TMEM184A, TTYH3
Column: 41591_2023_2304_MOESM2_ESM.xlsx-Supplementary_Table_8-Unnamed_3

Genes (19): CCDC126, CDCA7L, DNAH11, FAM221A, GPNMB, GSDME, HYCC1, IGF2BP3, IL6, KLHL7, MALSU1, NPY, NUP42, OSBPL3, RAPGEF5, STEAP1B, STK31, TOMM7, TRA2A
Column: 41591_2023_2304_MOESM2_ESM.xlsx-Supplementary_Table_8-Unnamed_5

Genes (26): ABCD2, ADAMTS20, ALG10B, ANO6, ARID2, CNTN1, CPNE8, DBX2, GXYLT1, IRAK4, KIF21A, LRRK2, NELL2, PDZRN4, POTEH, PPHLN1, PRICKLE1, PUS7L, REDIC1, SCAF11, SLC2A13, SLC38A1, TMEM117, TWF1, YAF2, ZCRB1
Column: 41591_2023_2304_MOESM2_ESM.xlsx-Supplementary_Table_8-Unnamed_6

Genes (40): ADCK2, AGK, BRAF, CLEC5A, DEFB103A, DEFB103B, DEFB104A, DEFB104B, DEFB105A, DEFB105B, DEFB106A, DEFB106B, DEFB107A, DEFB107B, DEFB109B, DEFB4A, DEFB4B, DENND11, DENND2A, FAM90A10, FAM90A14, FAM90A18, FAM90A19, FAM90A7, FAM90A8, FAM90A9, MGAM, MRPS33, NDUFB2, OR9A4, PRSS37, SPAG11A, SPAG11B, SSBP1, TAS2R3, TAS2R38, TAS2R4, TAS2R5, WEE2, ZNF705G
Column: 41591_2023_2304_MOESM2_ESM.xlsx-Supplementary_Table_8-Unnamed_7

Genes (21): BRD10, CD274, CTBP1, DMAC1, ERMP1, GLDC, IL33, INSL4, INSL6, JAK2, KDM4C, MAEA, MLANA, PDCD1LG2, PLGRKT, RANBP6, RIC1, RLN1, RLN2, TPD52L3, UHRF2
Column: 41591_2023_2304_MOESM2_ESM.xlsx-Supplementary_Table_8-Unnamed_11

Genes (13): CD177, PSG1, PSG11, PSG2, PSG3, PSG4, PSG5, PSG6, PSG7, PSG8, PSG9, SLC35F2, TEX101
Column: 41591_2023_2304_MOESM2_ESM.xlsx-Supplementary_Table_8-Unnamed_14

Genes (23): APC2, ATP5F1D, BDP1, C19orf25, CARTPT, CBARP, CIRBP, DAZAP1, EFNA2, FAM174C, GAMT, GTF2H2, MCCC2, MIDN, NAIP, NDUFS7, PCSK4, RPS15, SERF1A, SERF1B, SMN1, SMN2, STK11
Column: 41591_2023_2304_MOESM2_ESM.xlsx-Supplementary_Table_8-Unnamed_15

Genes (49): ACO2, ACTL9, CCDC134, CENPM, CHADL, CSDC2, CYB5R3, CYP2D6, CYP2D7, DESI1, DNAJB7, EP300, L3MBTL2, MBD3L1, MCHR1, MEI1, MRTFA, MUC16, NAGA, NDUFA6, NFAM1, OR1M1, OR2Z1, PHETA2, PHF5A, PMM1, POLDIP3, POLR3H, RANGAP1, RBX1, RRP7A, SERHL2, SGSM3, SHISA8, SLC25A17, SMDT1, SMIM45, SNU13, SREBF2, ST13, TCF20, TEF, TNFRSF13C, TOB2, WBP2NL, XPNPEP3, XRCC6, ZC3H7B, ZNF558
Column: 41591_2023_2304_MOESM2_ESM.xlsx-Supplementary_Table_8-Unnamed_17

Genes (22): APOBEC3A, APOBEC3B, APOBEC3C, APOBEC3D, APOBEC3F, APOBEC3G, APOBEC3H, ATF4, CACNA1I, CBX7, ENTHD1, GRAP2, MGAT3, MIEF1, NBPF1, PDGFB, RPL3, RPS19BP1, SACK1F, SYNGR1, TAB1, TNRC6B
Column: 41591_2023_2304_MOESM2_ESM.xlsx-Supplementary_Table_8-Unnamed_19

Genes (182): ADAM10, AFG2B, ALDH1A2, ANKRD63, AP4E1, AQP9, ARPP19, ATOSA, ATP8B4, B2M, BAHD1, BCL2L10, BLOC1S6, BMF, BUB1B, C15orf62, CAPN3, CATSPER2, CCDC32, CCDC9B, CCNDBP1, CCPG1, CDAN1, CEP152, CGNL1, CHAC1, CHST14, CKMT1A, CKMT1B, COPS2, COXFA4L3, CTDSPL2, CTXN2, CYP19A1, DISP2, DLL4, DMXL2, DNAAF4, DNAJC17, DTWD1, DUOX1, DUOX2, DUOXA1, DUOXA2, DUT, EHD4, EID1, EIF2AK4, EIF3J, ELL3, EPB42, EXD1, FAM227B, FBN1, FGF7, FRG2C, FRMD5, FSIP1, GABPB1, GALK2, GANC, GATM, GCHFR, GCOM1, GLDN, GNB5, GOLM2, GPR176, HAUS2, HDC, HYPK, INO80, ITPKA, IVD, JMJD7, JMJD7-PLA2G4B, KNL1, KNSTRN, LCMT2, LEO1, LIPC, LRRC57, LTK, LYSMD2, MAP1A, MAPDA, MAPK6, MAPKBP1, MFAP1, MGA, MINDY2, MNS1, MYEF2, MYO5A, MYO5C, MYZAP, NDUFAF1, NEDD4, NUSAP1, OIP5, ONECUT1, PAK6, PATL2, PDIA3, PHGR1, PIGB, PLA2G4B, PLA2G4D, PLA2G4E, PLA2G4F, PLCB2, POLR2M, PPIP5K1, PPP1R14D, PRTG, PYGO1, RAB27A, RAD51, RASGRP1, RFX7, RHOV, RMDN3, RPAP1, RPUSD2, RSL24D1, RTF1, SCG3, SECISBP2L, SEMA6D, SERF2, SERINC4, SHC4, SHF, SLC12A1, SLC24A5, SLC27A2, SLC28A2, SLC30A4, SLTM, SNAP23, SORD, SPG11, SPINT1, SPPL2A, SPRED1, SPTBN5, SQOR, SRP14, STARD9, STRC, TCF12, TERB2, TEX9, TGM5, TGM7, THBS1, TIPE3, TMCO5A, TMEM62, TMEM87A, TMOD2, TMOD3, TP53BP1, TRIM69, TRPM7, TSLIG3B, TTBK2, TUBGCP4, TYRO3, UBR1, UNC13C, USP50, USP8, VPS18, VPS39, WDR72, WDR76, ZFYVE19, ZNF106, ZNF280D, ZNF717, ZSCAN29
Column: 41591_2023_2304_MOESM2_ESM.xlsx-Supplementary_Table_8-Unnamed_23

Genes (15): ATF3, BATF3, C1orf122, FHL3, FLVCR1, GARIN4, INPP5B, MANEAL, MTF1, NENF, NSL1, SF3A3, SPATA45, TATDN3, YRDC
Column: 41591_2023_2304_MOESM2_ESM.xlsx-Supplementary_Table_8-Unnamed_24

Genes (13): ACSF3, ANKRD11, CBFA2T3, CDH15, GALNS, NBPF15, PABPN1L, PPIAL4D, PPIAL4E, PPIAL4F, SLC22A31, TRAPPC2L, ZNF778
Column: 41591_2023_2304_MOESM2_ESM.xlsx-Supplementary_Table_8-Unnamed_25

Genes (22): AP3M2, CHRNA6, CHRNB3, CLPTM1L, DKK4, FNTA, HGSNAT, HOOK3, IKBKB, PLAT, POLB, POMK, RNF170, SLC12A7, SLC20A2, SLC6A18, SLC6A19, SLC6A3, SMIM19, TERT, THAP1, VDAC3
Column: 41591_2023_2304_MOESM2_ESM.xlsx-Supplementary_Table_8-Unnamed_26

Genes (10): KIR2DL1, KIR2DL3, KIR2DL4, KIR2DS4, KIR3DL1, KIR3DL2, KIR3DL3, LILRB4, RAD51B, ZFP36L1
Column: 41591_2023_2304_MOESM2_ESM.xlsx-Supplementary_Table_8-Unnamed_27

Genes (21): BPIFC, C22orf42, DEPDC5, DRG1, EIF4ENIF1, INPP5J, LIMK2, PATZ1, PIK3IP1, PISD, PLA2G3, POM121L12, PRR14L, RFPL2, RFPL3, RNF185, RTCB, SFI1, SLC5A1, SLC5A4, YWHAH
Column: 41591_2023_2304_MOESM2_ESM.xlsx-Supplementary_Table_8-Unnamed_28

Genes (53): ABCB10, ACTA1, AGT, ARF1, ARV1, C1orf198, C1orf35, CAPN9, CCSAP, COG2, DISC1, EGLN1, EXOC8, FAM89A, FSAF1, GALNT2, GJC2, GNPAT, GUK1, H2AC25, H2BC26, H3-4, IBA57, JMJD4, KCNK1, MAP10, MRPL55, NTPCR, NUP133, OBSCN, PCNX2, PGBD5, PKD1, PRSS38, RAB26, RAB4A, RHOU, RNF187, SIPA1L2, SLC35F3, SNAP47, SPRTN, TAF5L, TRAF7, TRIM11, TRIM17, TRIM67, TSNAX, TTC13, URB2, WNT3A, WNT9A, ZNF678
Column: 41591_2023_2304_MOESM2_ESM.xlsx-Supplementary_Table_8-Unnamed_29

Genes (17): ARL17A, ARL17B, BCR, CRHR1, GNAZ, GOSR2, KANSL1, LRRC37A2, MAPT, NSF, RAB36, RPRML, RSPH14, SPPL2C, STH, WNT3, WNT9B
Column: 41591_2023_2304_MOESM2_ESM.xlsx-Supplementary_Table_8-Unnamed_31

Genes (28): ANKRD30BL, ARVCF, C22orf39, CDC45, CLDN5, CLTCL1, COMT, DGCR2, DGCR6L, DGCR8, ESS2, GNB1L, GP1BB, GPR39, GSC2, HIRA, MRPL40, RANBP1, RTL10, RTN4R, SLC25A1, TANGO2, TBX1, TRMT2A, TSSK2, TXNRD2, UFD1, ZDHHC8
Column: 41591_2023_2304_MOESM2_ESM.xlsx-Supplementary_Table_8-Unnamed_32

Genes (113): ALKBH6, ANKRD27, APLP1, ARHGAP33, ATP4A, C19orf12, CAPNS1, CCNE1, CD22, CEBPA, CEBPG, CEP89, CHST8, CLIP3, COX6B1, COX7A1, DMKN, DPY19L3, ETV2, FAAP24, FAM187B, FFAR1, FFAR2, FFAR3, FXYD1, FXYD3, FXYD5, FXYD7, GAPDHS, GARRE1, GPATCH1, GPI, GRAMD1A, HAMP, HAUS5, HCST, HPN, HSPB6, IGFLR1, KCTD15, KIRREL2, KRTDAP, LGI4, LIN37, LRFN3, LRP3, LSM14A, LSR, MAG, NFKBID, NPHS1, NUDT19, PDCD2L, PDCD5, PEPD, PLEKHF1, POLR2I, POP4, PRODH2, PROSER3, PSENEN, RBFOX1, RBM42, RGS9BP, RHPN2, SBSN, SCGB2B2, SCN1B, SDHAF1, SLC7A10, SLC7A9, SYNE4, TBCB, TDRD12, THAP8, TMEM147, TSHZ3, TYROBP, U2AF1L4, UBA2, UPK1A, UQCRFS1, URI1, USF2, VSTM2B, WDR62, WDR88, WTIP, ZBTB32, ZFP14, ZFP82, ZNF146, ZNF181, ZNF260, ZNF30, ZNF302, ZNF345, ZNF382, ZNF420, ZNF461, ZNF507, ZNF529, ZNF536, ZNF565, ZNF566, ZNF567, ZNF568, ZNF585A, ZNF599, ZNF790, ZNF792, ZNF829, ZNF850
Column: 41591_2023_2304_MOESM2_ESM.xlsx-Supplementary_Table_8-Unnamed_35

Genes (25): CEBPD, CHRNA6, CHRNB3, DKK4, FNTA, HGSNAT, HOOK3, IKBKB, OR11H12, OR11H2, OR4M1, OR4Q3, PLAT, POLB, POMK, POTEA, POTEG, POTEM, PRKDC, RNF170, SLC20A2, SMIM19, SPIDR, THAP1, VDAC3
Column: 41591_2023_2304_MOESM2_ESM.xlsx-Supplementary_Table_8-Unnamed_40

Genes (12): CMSS1, COL8A1, CWH43, DCBLD2, DCUN1D4, FILIP1L, LRRC66, OCIAD1, OCIAD2, SGCB, SPATA18, ST3GAL6
Column: 41591_2023_2304_MOESM2_ESM.xlsx-Supplementary_Table_8-Unnamed_42

Genes (15): AMIGO2, ANO6, ARID2, DBX2, NELL2, NTM, OPCML, PCED1B, RPAP3, SCAF11, SLC38A1, SLC38A2, SLC38A4, SNX19, SPATA19
Column: 41591_2023_2304_MOESM2_ESM.xlsx-Supplementary_Table_8-Unnamed_43

Genes (12): ACAT1, AGAP9, ANXA8, ANXA8L1, ATM, CUL5, FAM25C, FAM25G, GPRIN2, NPAT, RAB39A, SYT15
Column: 41591_2023_2304_MOESM2_ESM.xlsx-Supplementary_Table_8-Unnamed_46

Genes (12): AGXT, ANKMY1, AQP12A, AQP12B, CAPN10, DUSP28, GPC1, GPR35, KIF1A, MAB21L4, OTOS, RNPEPL1
Column: 41591_2023_2304_MOESM2_ESM.xlsx-Supplementary_Table_8-Unnamed_50

Genes (10): CWH43, DCUN1D4, FRYL, LRRC66, OCIAD1, OCIAD2, SGCB, SLC10A4, SPATA18, ZAR1
Column: 41591_2023_2304_MOESM2_ESM.xlsx-Supplementary_Table_8-Unnamed_55

Genes (9): ARL10, CLTB, FAF2, HIGD2A, KIAA1191, NOP16, RNF44, SIMC1, THOC3
Column: 41591_2023_2304_MOESM2_ESM.xlsx-Supplementary_Table_8-Unnamed_56

Genes (4): CDK11A, CDK11B, MMP23B, SLC35E2B
Column: 41591_2023_2304_MOESM2_ESM.xlsx-Supplementary_Table_8-Unnamed_64

Genes (72): ABCA13, ADCY1, AEBP1, AMPH, BLVRA, C7orf25, C7orf57, CAMK2B, CCM2, CDC14C, CDK13, COA1, COBL, DBNL, DDC, DDX56, ELMO1, EPDR1, FASTKD4, FIGNL1, GCK, GLI3, GPR141, GRB10, H2AZ2, HECW1, HUS1, IGFBP1, IGFBP3, IKZF1, INHBA, MPLKIP, MRPL32, MRPS24, MYL7, MYO1G, NACAD, NME8, NPC1L1, NUDCD3, OGDH, PGAM2, PKD1L1, POLD2, POLM, POM121L12, POU6F2, PPIA, PSMA2, PURB, RALA, RAMP3, SFRP4, SPDYE1, SPMIP7, STARD3NL, STK17A, SUGCT, SUN3, TARP, TMED4, TNS3, UBE2D4, UPP1, URGCP, URGCP-MRPS24, VPS41, VWC2, YAE1, YKT6, ZMIZ2, ZPBP
Column: 41591_2023_2304_MOESM2_ESM.xlsx-Supplementary_Table_8-Unnamed_65

Genes (61): ACR, ADM2, ALG12, ARHGAP8, ARSA, ATXN10, BRD1, CDPF1, CELSR1, CERK, CHKB, CIMAP1B, CPT1B, CRELD2, DENND6B, FBLN1, GRAMD4, GTSE1, HDAC10, IL17REL, KIAA0930, KLHDC7B, LMF2, MAPK11, MAPK12, MAPK8IP2, MIOX, MLC1, MOV10L1, NCAPH2, NUP50, PANX2, PHF21B, PIM3, PKDREJ, PLXNB2, PPARA, PPP6R2, PRR5, PRR5-ARHGAP8, RABL2B, RIBC2, RTL6, SBF1, SCO2, SELENOO, SHANK3, SHISAL1, SIRAL2, SMC1B, SYCE3, TAFA5, TBC1D22A, TRABD, TRMU, TTC38, TUBGCP6, TYMP, UPK3A, WNT7B, ZBED4
Column: 41591_2023_2304_MOESM2_ESM.xlsx-Supplementary_Table_8-Unnamed_66

Genes (8): ARTN, ATP6V0B, B4GALT2, CCDC24, DPH2, IPO13, SLC6A9, ST3GAL3
Column: 41591_2023_2304_MOESM2_ESM.xlsx-Supplementary_Table_8-Unnamed_69

Genes (7): BSG, FGF22, FSTL3, HCN2, POLRMT, PRSS57, RNF126
Column: 41591_2023_2304_MOESM2_ESM.xlsx-Supplementary_Table_8-Unnamed_70

Genes (29): ACP1, ADAM17, ADI1, ALKAL2, ALLC, ASAP2, CMPK2, COLEC11, CPSF3, EIPR1, FAM110C, IAH1, ID2, ITGB1BP1, KIDINS220, MBOAT2, MYT1L, PXDN, RNASEH1, RNF144A, RPS7, RSAD2, SH3YL1, SNTG2, SOX11, TMEM18, TPO, TRAPPC12, YWHAQ
Column: 41591_2023_2304_MOESM2_ESM.xlsx-Supplementary_Table_8-Unnamed_72

Genes (10): CALR, DAND5, DNASE2, FARSA, GADD45GIP1, GCDH, KLF1, MAST1, RAD23A, SYCE2
Column: 41591_2023_2304_MOESM2_ESM.xlsx-Supplementary_Table_8-Unnamed_73

Genes (63): ANKRD63, BMF, C15orf62, CATSPER2, CCDC32, CCDC9B, CDAN1, CGNL1, CHST14, CKMT1A, COXFA4L3, CTXN2, DISP2, DNAAF4, DUOXA1, DUOXA2, EIF2AK4, ELL3, EXD1, FAM227B, FRMD5, FSIP1, GCOM1, GLDN, GOLM2, JMJD7, KNSTRN, LEO1, LRRC57, LYSMD2, MAPDA, MYZAP, PATL2, PHGR1, PLA2G4B, PLA2G4D, PLA2G4E, PLA2G4F, POLR2M, PRTG, RHOV, SERINC4, SHC4, SHF, SLC24A5, SPG11, SPPL2A, SPRED1, STRC, TERB2, TEX9, TGM7, TIPE3, TMCO5A, TRIM69, TSLIG3B, TTBK2, UBR1, UNC13C, USP50, WDR72, ZFYVE19, ZSCAN29
Column: 41591_2023_2304_MOESM2_ESM.xlsx-Supplementary_Table_9-Unnamed_22

Genes (107): ADGRE1, ANAPC16, ATP6AP2, ATP6V1G3, ATP6V1H, B2M, BCL2L11, BFAR, BLK, BRAF, C2orf76, CABP5, CAPSL, CDKN2A, CETN2, CHD2, CNPY2, COPS7A, COX7B2, CXXC5, CXorf66, DAB1, DCAF15, DEFA3, DNAJC11, DPPA4, DUSP19, DUSP21, DUSP22, FAM47A, FGF1, FLT3LG, GABRG1, GDE1, GINS1, GK5, GTF3C6, GTSF1L, HOXC9, IL33R, IL36R, IMMP1L, IQCK, IRAG1, KEL, KLK5, LCN9, LHFPL7, LY9, LYZL2, MAGEA12, MASP2, MED11, MYBPC1, MYL1, MYO9B, NRAS, NTMT2, OOEP, OPALIN, OR4N2, OR52N1, OTOS, OVOL1, PEAR1, PGLYRP3, PLAAT1, PLBD1, PLRG1, PMFBP1, PPDPFL, PPP1R1A, PRIMA1, PRSS27, PRSS3, PSPH, PTPRC, PTRH1, RAC1, REG1B, RESP18, SCGB1D1, SELL, SH3BP1, SLC4A8, SPG21, SPMAP1, SULT6B1, SVOP, TCEAL9, TIGIT, TMBIM4, TMC4, TMED10, TMEM278, TNP2, TP53, TRIM64B, UBE2K, UBE2L6, UBE2T, UCHL1, UPP1, WFDC11, ZG16, ZG16B, ZNF214
Column: 41591_2023_2304_MOESM2_ESM.xlsx-Supplementary_Table_10-Significantly_mutated_genes_in_the_RAM_cohort_identified_by_MutSig2CV_No_multiple_testing_used; 41591_2023_2304_MOESM9_ESM.xlsx-2d-Gene

Genes (487): ABCA13, ABCB11, ABCF1, ABHD16A, ABT1, ACOT13, ACVR1, ACVR1C, ACVR2A, ADGRF1, ADGRF4, ADGRF5, AGER, AGPAT1, AIF1, ALDH5A1, ANKRD66, ANKS1A, APOM, ARL5A, ARL6IP6, ARMC12, ARMH2, ASL, ATAT1, ATF6B, ATP6V1G2, BAG6, BAK1, BAZ2B, BBS5, BLTP3A, BNIP5, BRD2, BRPF3, BTBD9, BTN1A1, BTN2A1, BTN2A2, BTN3A1, BTN3A2, BTN3A3, BTNL2, C2, C4A, C4B, C4B_2, C6orf136, C6orf15, C6orf62, C6orf89, C7orf57, CACNB4, CARMIL1, CBX3, CCDC148, CCDC167, CCHCR1, CCT6A, CD2AP, CD302, CDKAL1, CDKN1A, CDSN, CENPQ, CERS6, CFAP210, CFB, CHCHD2, CHMP3, CLIC1, CLIC5, CLPS, CLPSL1, CLPSL2, CMTR1, CNTNAP3B, COBL, COBLL1, COL11A2, CPNE5, CRCP, CREB5, CSNK2B, CSRNP3, CUTA, CYBRD1, CYCS, CYP21A2, CYP39A1, CYTIP, DAAM2, DAPL1, DAXX, DCAF17, DCDC2, DDAH2, DDC, DDR1, DDX39B, DEF6, DEK, DHRS9, DHX16, DNAH8, DPP4, DXO, DYNC1I2, E2F3, EGFL8, EGFR, EHMT2, ENPP4, ENPP5, EPC2, ERICH2, ERMN, ERV3-1-ZNF117, ETV7, EVX1, FANCE, FAP, FASTKD1, FGD2, FIGN, FKBP5, FLOT1, FMNL2, G6PC2, GABBR1, GAD1, GALNT13, GALNT3, GALNT5, GCA, GCG, GLO1, GLP1R, GLYATL3, GMNN, GNL1, GORASP2, GPANK1, GPD2, GPLD1, GPSM3, GPX5, GPX6, GRB10, GRB14, GRM4, GSDME, GTF2H4, GUSB, H2AC11, H2AC14, H2AC15, H2AC17, H2BC13, H2BC15, H4C12, H4C9, HAT1, HFE, HIBADH, HLA-A, HLA-B, HLA-C, HLA-DMA, HLA-DMB, HLA-DOA, HLA-DOB, HLA-DPA1, HLA-DPB1, HLA-DQA1, HLA-DQA2, HLA-DQB1, HLA-DQB2, HLA-DRA, HLA-DRB1, HLA-DRB5, HLA-E, HLA-F, HLA-G, HMGA1, HNRNPA2B1, HOXA1, HOXA10, HOXA11, HOXA13, HOXA2, HOXA3, HOXA4, HOXA5, HOXA6, HOXA7, HOXA9, HSD17B8, HUS1, ID4, IER3, IFIH1, IGFBP1, IGFBP3, IKZF1, ILRUN, IP6K3, ITGB6, ITPR3, JAZF1, KCNH7, KCNJ3, KCNK16, KCNK17, KCNK5, KCTD20, KCTD7, KDM3A, KIAA0319, KIF5C, KIF6, KIFC1, KLHL23, KLHL41, LANCL2, LEMD2, LHFPL5, LOC110384692, LRP2, LSM2, LST1, LTA, LTB, LY6G5B, LY6G5C, LY6G6C, LY6G6D, LY6G6F, LY6G6F-LY6G6D, LY75, LY75-CD302, LYPD6, LYPD6B, MAPK13, MAPK14, MARCHF7, MBD5, MBOAT1, MCCD1, MDC1, MDGA1, MEP1A, METAP1D, METTL5, METTL8, MICA, MICB, MLN, MMADHC, MMUT, MOG, MPIG6B, MRPS17, MRPS18B, MRS2, MSH5, MTCH1, MUC21, MUC22, MUCL3, MYO3B, NCR3, NEB, NELFE, NEU1, NFE2L3, NFKBIL1, NIPSNAP2, NMI, NOSTRIN, NOTCH4, NPVF, NR4A2, NRM, NRSN1, NUDT3, OPN5, OR12D1, OR2B6, OR2J2, OR2J3, OR2W1, ORC4, OSBPL3, PACSIN1, PBX2, PFDN6, PGBD1, PHF1, PHKG1, PHOSPHO2-KLHL23, PI16, PIM1, PKD1L1, PKP4, PLA2G7, PLA2R1, PNPLA1, POLR1H, POM121L2, POU5F1, PPARD, PPIG, PPIL1, PPP1R10, PPP1R11, PPP1R18, PPT2, PRL, PRPF40A, PRR3, PRRC2A, PRRT1, PRSS16, PSMB8, PSMB9, PSMD14, PSORS1C1, PSORS1C2, PSPH, PTCHD4, PXT1, QTMAN, RAB44, RABGEF1, RBM43, RBMS1, RCAN2, RGL2, RIF1, RING1, RIPOR2, RND3, RNF103, RNF103-CHMP3, RNF144B, RNF39, RNF5, RNF8, RPL10A, RPP21, RPS10, RPS10-NUDT3, RPS18, RUNX2, RXRB, SAPCD1, SAYSD1, SBDS, SCAND3, SCGN, SCN1A, SCN2A, SCN3A, SCN7A, SCN9A, SCUBE3, SEC61G, SEPTIN14, SFTA2, SKAP2, SKIC2, SLC17A1, SLC17A2, SLC17A3, SLC17A4, SLC25A12, SLC25A27, SLC26A8, SLC38A11, SLC39A7, SLC44A4, SLC4A10, SMIM29, SNRPC, SNX10, SP5, SPATA31A6, SPC25, SPDEF, SPDYE21, SPMIP4, SPMIP7, SRPK1, SRSF3, SSB, STAM2, STK38, STK39, SUMF2, SUN3, SUPT3H, SYNGAP1, TAF11, TANC1, TANK, TAP1, TAP2, TAPBP, TAX1BP1, TBC1D22B, TBR1, TCF19, TCP11, TDP2, TDRD6, TEAD3, TLK1, TMEM217, TMEM248, TNF, TNFAIP6, TNFRSF21, TNS3, TNXB, TPST1, TRIM10, TRIM15, TRIM26, TRIM27, TRIM31, TRIM38, TRIM39, TRIM39-RPP21, TRIM40, TSBP1, TTC21B, TUBB, TULP1, TYW1, UBD, UBR3, UPP1, UPP2, UQCC2, VARS1, VARS2, VKORC1L1, VOPP1, VPS52, VSTM2A, VWA7, VWC2, WDR46, WDSUB1, WHR1, XIRP2, ZEB2, ZFAND3, ZFP57, ZKSCAN3, ZKSCAN4, ZKSCAN8, ZNF107, ZNF117, ZNF138, ZNF165, ZNF184, ZNF273, ZNF311, ZNF479, ZNF679, ZNF680, ZNF713, ZNF716, ZNF727, ZNF735, ZNF736, ZNF76, ZNF92, ZPBP, ZSCAN12, ZSCAN16, ZSCAN23, ZSCAN26, ZSCAN31, ZSCAN9
Column: 41591_2023_2304_MOESM2_ESM.xlsx-Supplementary_Table_12-Recurrent_somatic_structure_variation-associated_genes

Paper: PMC10202813 (part 1 of 2)
